Paper: PMC12184148
Gene lists read by software from the paper's tables and supplementary files (Rummagene). Names were converted to human gene symbols, whatever the organism studied; row order is not kept.

Column: KONI_14_2521392.nxml-Table_1-Antigen
Genes (10): PTPRC, IDO1, SELL, CD4, PDCD1LG2, CD69, CD8A, CD44, CD274, CTLA4

Column: KONI_A_2521392_SM1934.xlsx-Figure_4A-Unnamed_0
Genes (8): CXCL10, TIMP1, CXCL2, IL5, CXCL9, CXCL1, CCL2, CCL5

Column: KONI_A_2521392_SM1934.xlsx-Figure_4B-Unnamed_0
Genes (10): IL3, IL10, IL2, CCL1, TNF, IL13, IL4, CCL4, IL1RN, CCL3
